Source: Rummagene, which extracts columns of genes from supplementary tables. Genes are given as human symbols even where the study used another organism, and not in the table's order.

Genes (23): CCNC, CDK19, CDK8, MED1, MED10, MED11, MED12, MED13L, MED14, MED17, MED18, MED19, MED20, MED21, MED22, MED26, MED28, MED30, MED31, MED4, MED6, MED8, MED9
Column: BMG-48-575.pdf-0-Unnamed_0

Genes (28): CCNC, CDK8, MED1, MED10, MED11, MED14, MED15, MED16, MED17, MED18, MED19, MED20, MED21, MED22, MED23, MED24, MED25, MED26, MED27, MED28, MED29, MED30, MED31, MED4, MED6, MED7, MED8, MED9
Column: BMG-48-575.pdf-1-Unnamed_1

Genes (5): MED1, MED12, MED27, MED29, MED8
Column: BMG-48-575.pdf-2-Gene

Genes (13): CDK8, MED15, MED16, MED17, MED19, MED21, MED22, MED23, MED24, MED25, MED28, MED29, MED31
Column: BMG-48-575.pdf-2-Gene_1

Paper: PMC3852498
